Source: Rummagene, which extracts columns of genes from supplementary tables. Genes are given as human symbols even where the study used another organism, and not in the table's order.

Genes (11): FASN NFKB1 TG PTGS2 NPC1 FAS IL6 ARL4C SREBF1 TNF PLTP
Column: srep24828.nxml--TLR4_TLR2
Caption: mediating the effects of sleep restriction on the immune system and metabolism (Fig. 3, **Table 2**)  Variables in Fig. 3BNF-kBMyD88PTGS2iNOSIL6FASIL-1bTNF-aABCA1, ABCG1NPC1ARL7PLTPL HDLSREBF1FASNACCFATG

Paper: PMC4840329
